Paper: PMC11369244
Gene lists read by software from the paper's tables and supplementary files (Rummagene). Names were converted to human gene symbols, whatever the organism studied; row order is not kept.

Column: 41598_2024_Article_71234.nxml-Table_1-Gene
Genes (5): BCL2, CAT, NFE2L2, SOD1, TP53
